Paper: PMC4682832
Gene lists read by software from the paper's tables and supplementary files (Rummagene). Names were converted to human gene symbols, whatever the organism studied; row order is not kept.

Column: pone.0144620.s002.xlsx-supp_table_1-Unnamed_2
Caption: 2 fold difference in the immortalized cell line when compared to the parent tissue. (**S1 Table**)  The Illumina HT-12 microarray gene expression analysis comparing parent tumor and cell line gene expression.(XLSX)  Click here for additional data file
Genes (490): PLXDC2 CADM4 IFITM1 JUNB SORCS1 FLRT3 MGAT3 ZEB2 TRIM9 CTSH RANBP1 C1orf162 MTFP1 DKK3 ATP1A2 PIK3IP1 TNFRSF14 ENDOD1 AURKA MEDAG TUBB CYBB PMP2 HLA-C SORBS2 AURKB RGS11 P2RY13 PSMG1 FOSB SEMA4B SLC2A5 PTGFRN GIMAP7 FGL2 HMGA1 FOXO1 LPL FHL2 TGFBR2 TFRC STC2 PLEK TNFSF12 GPM6B RPL34 IFIT3 PLAAT3 NKD2 KANK4 SHROOM3 FLNC RASSF2 ASF1B SYT11 SPTBN1 A2M APOD PRRX1 CORO1A NCKAP1L SYK PTTG1 SLC15A3 CEP55 MARCHF2 RTKN GGH LTBP4 C1QC LYN IGSF11 GIMAP4 MX1 CELF2 HSPA6 C3 ALPK2 HSPA12A MCM7 GPX3 RACGAP1 LPAR1 COL6A3 OIP5 TNFRSF19 KIF20A KIF23 CCNB2 FHL1 SLC7A5 KDELR3 LPAR5 C1R HLA-DRB4 PDGFB RNASE1 SPOCD1 FZD2 APBB1IP PLEKHA4 TXNIP ACTN1 CCNB1 ALDH1A1 EPB41L4B NRCAM NTRK2 KNSTRN ERBB2 OLFML3 NFKBIA HLA-B MTURN RPL29 CD86 BASP1 WAS IFI6 UBE2T ZFP36 PDPN FEN1 CDCA8 LHPP TFPI C1S FOXO4 MATN2 EGR1 ADAP2 PMEPA1 LYL1 NCAM2 CTSD CD74 ARHGEF6 RFC4 BIRC5 METRN VWA1 ZWILCH FOXD1 LY86 FOS TK1 LMBRD1 PLEKHB1 PMP22 TYROBP SLCO2B1 MCM2 DLC1 KPNA2 UCK2 LAPTM5 SFRP5 IL34 NUSAP1 CD68 DDIT4 CYBA CTPS1 HEPACAM HJURP GINS2 STAB1 PHGDH KLF9 IRF8 SMC4 SACK1D DHRS3 SERPING1 NPTX2 C1QA NCAM1 TPM1 TUBB2B C1QB RNASE6 MMP28 GATM AK3 IFITM2 CTDSPL ALOX5AP ITGA5 SPOCK1 REC8 GALNT18 HLA-DPA1 ST6GALNAC2 GFRA3 VASN CENPM SPP1 CDH1 PDZD2 NGF LTC4S FEZ1 TUBB4B RASSF4 PLTP CEBPA ABCA1 TUFT1 TPM2 CPA4 PDE9A FYB1 CCND2 SNCA CAP2 CD93 SH3BP4 RPS24 RPS15 SLC35F1 CDCA3 CMTM5 LMNB2 CSF1R COL1A1 PPP2R2B TSPAN13 SPARCL1 PBK IFITM3 CSTF3 SAT1 DNAJB2 ALOX5 DPP7 BCL2L12 CPVL GPR34 APOC1 HBA2 HAMP NRIP2 HLA-DQA1 THOC3 SIPA1L2 RGS4 GNG2 CTSZ VWF SLC22A17 CEBPD FCGRT TUBB6 UBE2C COL15A1 TYMS MGST1 CEMIP CHST3 TMEM176B KIF14 PROS1 TIMP3 TNFRSF1B RELN TMEM176A RAD51AP1 OLFML2A ANLN CKS1B DLGAP5 GAL3ST4 ADORA3 CD14 TNS3 SH3PXD2A NEK2 GBP2 ADAP1 NREP ERBB3 SELENOP BST2 MAD2L1 HCLS1 CENPA TOP2A GSN MLPH APOE RENBP MT3 CENPV S100A8 CDC20 VASH1 HLA-E MELK TCP1 TTYH1 NCAPG TP53INP2 HLA-F ZMAT3 HFE SPDL1 GLIPR1 RNASET2 CYTH4 GPNMB FCGR1A TBXAS1 CLDN11 CKS2 APCDD1 TMEM140 IGLL1 PLAAT4 AFAP1L2 DAG1 CSF3R FBXO5 SCIN PFKP STARD13 PRC1 ASPM DNAJC9 FCGR2A LIMCH1 TPP1 UHRF1 CCL8 FCGBP PLP1 MGARP DSP MBP SEMA3B MAL EVA1A TACC3 LST1 GAS7 TRIP13 HLA-DRB3 SYTL2 CDT1 FKBP11 ABCA8 MS4A6A AIF1 TPX2 IFIT2 PLOD2 MIA COBL S100A9 TMEM237 CFD ALDH3B1 CRIM1 FPR1 CENPF NDRG1 MAFB FCER1G KCNMB4 MS4A7 APCDD1L TMBIM1 MCM10 XKR4 ITPK1 ANKRD33 PLSCR4 GMFG GAA MCM6 PSAT1 CD9 TUBG1 DUSP6 ZCCHC24 RAB31 KIF4A VSIG4 CYP1B1 ARF4 PDLIM1 CXCL16 KIF2C HNRNPAB MEST FAM53B ARHGDIB RALGDS ADAM19 ITGB4 SORBS1 SYNM SLIT2 SHC4 H2AZ1 PTGDS PTPN6 CDC45 SLC7A7 UGDH CENPE CCDC9B CNN2 HEY1 CST3 RNF130 PAICS SORL1 LCP1 CTSF BIRC3 ARHGEF10 ATF3 HMMR NIBAN1 RGCC SERPINA5 CYP27A1 NDN RDH10 EPB41L2 SMIM43 PCLAF OLFM1 HAVCR2 CDKN3 RPL6 HCST VAMP8 NCAPD2 NLGN4X RARRES1 NDRG2 AEBP1 SOX10 PAQR8 CD53 IFI44L HBB SLC44A2 EHBP1 NT5DC2 ST6GAL1 MCM4 PIMREG SLC40A1 ELMO1 HLA-DMA GASK1B DEPP1 CDK2 ITGB2 TSPAN15 LGI4 HLA-DRA HLA-DMB CCNF SERPINA3 CAV1 SLC7A1 TREM2 CD163 IGFBP5 RARRES2 PTPRZ1 TGFBI PIK3R1 PGAM1 CHST15 FXYD1 SOX8 POC1A CDH19 CKAP2L SLC11A1 L1CAM CCNA2 BCAT1 ZWINT CDCA7 FAM20C
